Paper: PMC11764557
Source: Rummagene, which extracts columns of genes from supplementary tables. Genes are given as human symbols even where the study used another organism, and not in the table's order.

Column: genes-16-00082.nxml-Table_3-Gene; genes-16-00082.nxml-Table_4-Genes; genes-16-00082.nxml-Table_5-Gene
Genes (11): ATM BARD1 BRCA1 PALB2 BRCA2 CHEK2 PTEN NF1 STK11 CDH1 TP53
